Paper: PMC11547079
Gene lists read by software from the paper's tables and supplementary files (Rummagene). Names were converted to human gene symbols, whatever the organism studied; row order is not kept.

Column: ijms-25-11406.nxml-Table_2-Protein_Symbol_a
Genes (45): CCL8, IL1B, TNF, CCL28, CNDP1, IL17A, APOB, KITLG, FGF19, IL16, SV2A, CRP, CCL2, ENPP2, CCL23, MRS2, NGF, APOA4, CSF1, IL6, AP2B1, KLKB1, LDHB, APOC2, CLN5, SERPINF1, TGFA, OMD, LSAMP, IL4, CD44, CADM2, PCSK1, SCG2, C1QC, PARK7, APOH, CCL14, SCUBE1, NPY, APOE, VGF, VEGFA, DCD, TGFB1
